Paper: PMC7007385
Source: Rummagene, which extracts columns of genes from supplementary tables. Genes are given as human symbols even where the study used another organism, and not in the table's order.

Column: nihms-1544358.nxml--Gene_symbol
Caption: in SCZ probands, we examined the contribution of rare transmitted variation within these genes (**Table 3**)  Genes recurrently hit by PTV DNMsSETD1AGALNT9TAF13HENMT1SV2BNRXN3SMARCC2RB1CC1HIVEP3MKI67CHD8TRIODNAH9KIAA1109KMT2CTTN
Genes (16): BLTP1, CHD8, DNAH9, GALNT9, HENMT1, HIVEP3, KMT2C, MKI67, NRXN3, RB1CC1, SETD1A, SMARCC2, SV2B, TAF13, TRIO, TTN
